Paper: PMC3938592
Gene lists read by software from the paper's tables and supplementary files (Rummagene). Names were converted to human gene symbols, whatever the organism studied; row order is not kept.

Column: pone.0090085.s010.xlsx-Foglio1-Table_S1_Sequences_accession_numbers_and_primers_used_for_qPCR_analysis
Caption: a common exon-exon splice junction by the Primer Express software (Applied Biosystems, Monza, Italy) (**Table S1**)  Sequences accession numbers and primers used for qPCR analysis. (XLSX)  Click here for additional data file
Genes (9): CA9 CCNE2 CDC7 CDK1 CDKN1A CHEK1 MKI67 PBK TFRC

Column: pone.0090085.s012.xlsx-Sheet1-Unnamed_11
Caption: TICs to validate the microarray data. This was accomplished on randomly selected genes from **Table S3**  Expression values for probe sets related to genes coding for nervous system markers. Gray fill indicates probe sets with expression levels below the 250 arbitrary cut off chose for the analysis of fold regulation.(XLSX)  Click here for additional data file
Genes (13): CHAT GAD1 GALC GFAP ISL1 MAP2 MBP NEFH SLC17A6 SLC17A7 SLC32A1 TH TUBB3
